Paper: PMC3801438
Source: Rummagene, which extracts columns of genes from supplementary tables. Genes are given as human symbols even where the study used another organism, and not in the table's order.

Column: emboj2013204s2.xls-S3-Genes_present_in_Adult_duct_pancreas_gene_set_ordered_by_their_position_in_the_pancreas_organoids_vs_pancreas_ranked_gene_list
Caption: Supplementary Datasets
Genes (333): ABCA3, ABCC3, ABHD4, ACAA2, ACADVL, ACTG1, AGRN, ALDH16A1, ALDH3B1, AMBP, AMOTL2, ANKRD1, ANXA13, ANXA3, ANXA4, ANXA5, APLP2, APOC1, APOE, APP, ARF1, ARHGDIB, ARHGEF12, ARHGEF17, ARMCX2, ATF3, ATP1A1, ATP1B1, ATP5F1B, B2M, B4GALT3, BCL6, BCLAF1, BICC1, BLNK, BTG2, C3, CALM2, CANX, CARD10, CARHSP1, CASP2, CASP6, CAT, CAV1, CBR3, CCN1, CCN2, CCND1, CCNI, CCT4, CD14, CD79B, CD81, CD9, CDH1, CEBPA, CETN2, CFAP20, CHMP5, CISH, CLDN7, CLMN, CNKSR3, CNN3, COL18A1, COTL1, COX4I1, CP, CPE, CPNE8, CPT1A, CREB3L2, CRIP2, CTDSP2, CTF1, CYFIP1, CYP2S1, CYS1, DAB2IP, DARS1, DAZAP2, DBI, DBP, DDAH2, DDX5, DGAT2, DHRS3, DHRS4, DHX15, DNAJA1, DNAJB1, DSP, DUSP6, EFEMP1, EGR1, EHD4, EIF4A2, ELF1, EML1, EMP2, ENC1, EPC2, EPHA1, EPHA2, EPHX1, EPHX2, ERBB3, ETFA, ETFDH, EVC2, EVPL, F11R, FADS1, FADS2, FADS3, FARP1, FSTL1, GABARAPL1, GADD45B, GADD45G, GAS6, GATA6, GDF15, GHITM, GLIS2, GLO1, GMNN, GNB2, GPRASP1, GPRC5B, GRB7, GSN, GSTA3, GSTM3, GTF2IRD1, H2AZ1, H3-3A, H3-3B, HACD2, HBEGF, HEBP1, HERPUD1, HMGN1, HMGN2, HNRNPDL, HSPA8, ID2, IER2, IER3, IER5, IFNGR1, IMPA2, IRF1, IRF6, ITM2B, ITPR1, ITPR3, JUNB, KCNN4, KIF12, KIF20A, KIFC3, KLF15, KLF2, KLF4, KLF6, LAMB2, LAMC1, LAPTM4B, LASP1, LDLR, LEPROT, LMO7, LRIG1, LRRFIP1, LTB, LY6D, LZTS2, M6PR, MAFF, MAP2K1, MAPKAPK3, MAT2B, MBD1, MBD2, MCFD2, MCL1, MCM6, MFGE8, MGST1, MIDN, MKNK2, MORF4L1, MPPE1, MPZL1, MTBP, MTMR3, MYC, MYH14, MYO1G, NCOA3, NFE2L2, NFKBIA, NFKBIZ, NHERF1, NHSL1, NONO, NR4A1, NUMA1, OAT, OCIAD1, OSBPL5, OSBPL7, PAIP2, PALMD, PANX1, PAPSS1, PCCB, PCNA, PDCD10, PDXK, PELI1, PHACTR4, PIM3, PJA1, PKP2, PLAC8, PLEKHA6, PLS3, PLSCR1, POP1, POU2AF1, PPIA, PPID, PPM1M, PPP2CB, PPY, PRDX1, PRELP, PRKD3, PRNP, PROCR, PROM1, PTP4A1, PTPN13, PTPRF, PTPRS, PTS, PVR, RAB11A, RABGAP1L, RABGGTB, RAD21, RBP4, RELB, RGMA, RGS2, RHOJ, RPL7A, RPS11, RPS3A, RPS5, RPS6, RPS8, SCARA3, SCPEP1, SDHA, SERTAD1, SGCE, SIN3B, SKP1, SLBP, SLC25A5, SLC27A1, SLC28A3, SLC39A4, SLC6A6, SMARCE1, SMOC1, SNRPA1, SNX12, SNX6, SOCS3, SON, SORT1, SP3, SPHK1, SPP1, SPRY1, SRF, SRGAP2, SRSF5, SSRP1, ST3GAL5, STMN1, SUCLG1, SULT1A1, TACC2, TAX1BP1, TAX1BP3, TBC1D14, TCF12, TGIF2, TGM2, TIAL1, TJP2, TLE4, TM4SF1, TM4SF4, TMC4, TMEM43, TMPO, TMSB4X, TNFRSF12A, TRAM1, TRAPPC6B, TRIB1, TSC22D3, TSPAN12, TSPAN14, TSPAN7, TXNIP, UBB, UBC, UBE2E3, USP1, VPS28, WDR45B, WIZ, YWHAZ, ZBTB20, ZFP36L1

Column: emboj2013204s2.xls-S4-Genes_present_in_Adult_Intestinal_Stem_Cells_gene_set_ordered_by_their_position_in_the_pancreas_organoids_vs_pancreas_ranked_gene_list
Caption: Supplementary Datasets
Genes (173): ADNP, APEX1, APP, AQP1, ARHGEF28, ARID5B, ATP11A, ATR, ATXN10, BCKDHA, BCKDHB, BCL2, BCL7A, BLNK, BPHL, CBX6, CD320, CD44, CDC42EP1, CDCA5, CDK4, CDK6, CDO1, CENPF, CGNL1, CHCHD6, CITED4, CLIC4, CLIC6, CLU, CNN3, CPN1, CROCC, CSAD, CSNK1E, DAPK2, DNAJC9, DTX4, EMP2, ENPP1, EPHB3, FADS1, FARP1, FBXO21, FGFR4, FLNA, FLOT2, FSTL1, FZD2, GAS6, GKAP1, GRB7, GTF2I, HK2, HMGA1, HMGB3, HMGN1, IFITM2, IFITM3, IL17RD, ILF3, IMMP2L, IMPDH2, INCENP, IRF2BP2, IRS1, IVD, KCNQ1, KIF12, KIF20A, KLHL8, LARGE1, LIMK2, LRIG1, LZTS2, MAGED1, MAN2A2, MARVELD1, MBP, MCM3, MCM4, MCM5, MCM6, MCM7, MFGE8, MIF, MPZL1, MSH2, MTUS1, MYC, MYO1B, NAP1L1, NAV1, NCOR2, NEIL1, NFIA, NFIB, NFIC, NME4, NRM, NRTN, NSD2, NSMF, NUBPL, NUP210, PAICS, PCK2, PDGFA, PDXK, PELI2, PHGDH, PICALM, PKIG, PLEKHB1, PLPP3, PLSCR3, POLE, POLI, POLR1A, POU2F1, PPAT, PPM1F, PRELP, PRKD3, PROM1, PTPRS, RASA3, RGMB, RGS12, RHBDF1, RIDA, RNF2, RTN4, SDSL, SEMA7A, SESN3, SIPA1L1, SLC12A2, SLC19A2, SLC25A4, SLC27A1, SLCO3A1, SMAD5, SMARCD3, SMO, SNX10, SOAT1, SORCS2, SOX9, STK39, STMN1, SURF2, TEAD2, TGIF2, TIA1, TLE3, TLR2, TMEM9, TRIM24, TRIM28, TRIM37, TRIM44, TSPAN5, UHRF2, UNG, UROD, UTRN, WDR55, WWP1, XPC, XRCC5, ZBTB12, ZRANB3

Column: emboj2013204s2.xls-S5-Genes_present_in_Embryonic_E14_5_pancreas_gene_set_ordered_by_their_position_in_the_pancreas_organoids_vs_pancreas_ranked_gene_list
Caption: Supplementary Datasets
Genes (79): AHCYL1, AP1G1, ARF3, ARPP19, ASCC3, BACE1, CAD, CERT1, CSNK1D, CTDSP2, DHX29, DHX30, DNM1L, DNMT3A, EIF4G1, EMP3, FBXW11, FEM1B, FNDC3A, FZD2, GLO1, GMFB, GNAS, GSN, GTF2I, HBP1, HDLBP, HERC1, HK1, IL6ST, KLF3, KRAS, LASP1, MBTPS1, MECR, MEN1, MMP14, MRPL44, MSMO1, MYO1C, NASP, NFIA, NFIC, NMT1, PHF3, PHGDH, PHIP, PJA2, POLI, POLR3K, PRDM16, PRNP, PTEN, PTPN13, PTPRS, RAB23, RNF14, SEMA5B, SESN3, SGPL1, SH3KBP1, SLC16A3, SLC18A2, SLC39A8, SLIT3, SNED1, SS18, TAX1BP3, TCEA1, TCF3, TIMP3, TOP2B, TOPORS, TRIM44, TTC4, TXNIP, UBE3A, WDR53, XPR1

Column: emboj2013204s2.xls-S6-Genes_present_in_Embryonic_E17_5_pancreas_gene_set_ordered_by_their_position_in_the_pancreas_organoids_vs_pancreas_ranked_gene_list
Caption: Supplementary Datasets
Genes (162): AARS1, ACAA2, ADGRA3, AKT1, AKT1S1, ANAPC11, ANPEP, AP1M1, ARMC5, BACE1, BAG3, BCOR, BCR, BEX4, BIRC5, BMP7, BRD2, C1QBP, C1QTNF4, CAD, CBX6, CDC20, CDCA5, CDCA8, CEBPA, CHCHD6, CHD4, CHST1, CLDN3, CNOT3, COL18A1, COL1A1, COMTD1, COPS7A, COX7A1, CSNK1D, CSNK2A1, CTDSPL, CYBA, CYFIP2, DALRD3, DGKZ, DHRS7, DHX16, DNAJC9, DNMT1, DRAP1, EGR1, EHD1, ELAVL1, EVC2, EXOSC5, FKBP4, GADD45GIP1, GALNT12, GMNN, GNAS, GPX4, GRK6, GRN, GTF3A, H2AX, HAX1, IGSF8, IMPDH2, ITGB5, ITPR3, KHDRBS1, KHSRP, KLF3, LIG1, LSM4, MAN2B1, MAN2C1, MAP2K2, MARK2, MARVELD1, MCM5, MDK, MED19, MGAT4B, MICAL1, MOV10, MRPL37, MRPS6, MSI2, NAP1L1, NDUFS7, NFATC3, NFIA, NFIX, NOMO1, NR2F6, NUP210, OGDH, PARK7, PARP1, PCTP, PDE6D, PES1, PHB2, PHC2, PHGDH, PIM3, PLEKHG2, PLK1, PLPP3, PMPCA, POLD1, POLD3, POLR1A, PREB, PSMD3, PSMD4, PTTG1, PURB, RAB34, RALGPS2, RALY, RBM14, RFC4, RGL1, RNPS1, RPA1, RPL14, RPS6KA1, RXRA, SCAMP3, SCAP, SEMA3F, SEPHS2, SESN3, SET, SF3B5, SGTA, SLC35H1, SMARCB1, SMOC1, SNAPC4, ST14, ST3GAL5, STUB1, SUZ12, SYVN1, TCF3, TCOF1, THOP1, TIMM50, TK1, TOB2, TRADD, TRAPPC6A, TRRAP, TSEN54, TSPAN4, UBC, UBE2G2, UBE2M, UFD1, VDAC1, WDR12, XRCC1
